Gene lists read by software from the paper's tables and supplementary files (Rummagene). Names were converted to human gene symbols, whatever the organism studied; row order is not kept.

Genes (7): ANLN CLCA2 COL7A1 IL2RA MAP2K7 PDCD4 RBFOX2
Column: 1743-422X-3-74.nxml--Name
Caption: including immune defense, cell death or apoptosis, cell growth, signal transduction and others. Table **4**  The list of some of the genes of interestGOLGA2HLA-DRB3 (HLA-DRB1)LILRB3FOSL1SDHDHIBCHTCF2TNP2ALDH5A1P2RY11NOXABit1API5NAP1L1DSTNPNRC1UTRNHRCANLNRAB40BTUBA2CASQ2Sep15COL6A2PRAF2PMS2L5CINPNUFIP1IQGAP2TRACCALCRCDH6CLCA2CTNSITPKCMAGP2KRT4

Genes (32): ALDH5A1 ANLN API5 CALCR CASQ2 CDH6 CINP CLCA2 COL6A2 CTNS DSTN FOSL1 GOLGA2 HIBCH HNF1B HRC IQGAP2 ITPKC KRT4 LILRB3 MFAP5 NAP1L1 NCOR2 NUFIP1 P2RY11 PMAIP1 PNRC1 PRAF2 RAB40B SDHD TNP2 UTRN
Column: 1743-422X-3-74.nxml--Symbol

Paper: PMC1570341
